Paper: PMC6489120
Gene lists read by software from the paper's tables and supplementary files (Rummagene). Names were converted to human gene symbols, whatever the organism studied; row order is not kept.

Column: v1.xml-Table_6-Protein_1
Genes (10): BAZ2A, BAZ2B, BRD7, CREBBP, BRD9, BRD1, CECR2, ATAD2B, EP300, BRPF1

Column: v1.xml-Table_6-Protein_2
Genes (7): BPTF, KAT2B, SMARCA4, BRPF3, SMARCA2, KAT2A, TRIM24
